Gene lists read by software from the paper's tables and supplementary files (Rummagene). Names were converted to human gene symbols, whatever the organism studied; row order is not kept.

Genes (6): CYP24A1, CYP27B1, CYP2R1, DBP, TBXT, VDR
Column: 10-1055-a-1157-0026.nxml--Unnamed_0
Caption: 42.1%; OR: 1.28, CI: 1.07–1.53, p c =0.016 was more frequent among patients ( **Table 1**)  Table 1 SNPs in VD system genes and susceptibility to T2D and VD status [25(OH)D 3 <20 ng/ml]GeneCYP2R1GCYP27B1CDBPVDRACYP24A1T

Paper: PMC7746514
